Paper: PMC11671405
Gene lists read by software from the paper's tables and supplementary files (Rummagene). Names were converted to human gene symbols, whatever the organism studied; row order is not kept.

Column: OncolRes-33-50036.nxml-TABLE_A1-Gene
Genes (16): IL13 CCL19 CCL8 CCR7 TNFSF13B CCL2 CCL20 IL1B IL6 GAPDH CXCL11 CXCL8 IFNB1 CX3CR1 CSF3 CXCL13
